Paper: PMC11495403
Gene lists read by software from the paper's tables and supplementary files (Rummagene). Names were converted to human gene symbols, whatever the organism studied; row order is not kept.

Column: RA-014-D4RA06436D-s001.pdf-2-C7
Genes (12): C12orf57, C3, C4A, C5, C6, C7, C9, CD82, PLAC8, POLR3F, POLR3H, SUPT20H

Column: RA-014-D4RA06436D-s001.pdf-3-C15
Genes (9): C12orf57, C4A, C5, C6, C7, C9, CD82, PLAC8, POLR3H

Column: RA-014-D4RA06436D-s001.pdf-3-N1
Genes (9): C12orf57, C3, C4A, C5, C6, C7, C9, PLAC8, SUPT20H

Column: RA-014-D4RA06436D-s001.pdf-3-C7
Genes (10): C12orf57, C3, C4A, C5, C6, C7, C9, POLR3F, POLR3H, SUPT20H
